Paper: PMC11957693
Source: Rummagene, which extracts columns of genes from supplementary tables. Genes are given as human symbols even where the study used another organism, and not in the table's order.

Column: jci-135-187024-s137.pdf-98-Gene_name
Genes (43): EIF3G, GLUD1, SART1, LMNA, SOD1, DKC1, ALDH2, FLNB, GIPC1, NCOR1, ARPC2, GOT2, SNX2, EDF1, GAPDH, LAD1, PLPBP, RPLP2, SF3B1, MACROH2A1, MTA2, PHGDH, HMGN2, NPM1, SSB, ALDOA, ATP5F1B, ENSA, PLIN3, PSMA7, EIF3D, SLC25A5, RSL1D1, ENO1, PTMA, ANXA2, PGK1, HMGN1, OGT, RPS6KA4, TPM3, ZRANB2, URI1

Column: jci-135-187024-s137.pdf-99-HNRNPC
Genes (46): H2AX, XRCC5, ANXA5, HSPA8, LGALS3, HSPD1, PFKM, RPSA, HSPA5, PKM, H1-2, SLC25A4, HNRNPA1, RPS2, HMGB1, DLD, LGALS1, PLS3, EEF2, HNRNPL, NUCLEOLIN, H1-5, RPS3, HMGA1, CSRP1, VCL, HSP90AB1, CALM3, PTMS, AKR1A1, EZR, SFPQ, FLNA, RPL7, EIF4B, CAST, SNRPA, H1-4, CFL1, PABPC1, RBP1, VIM, SNRPA1, EIF2S2, PFKL, PARP1

Column: jci-135-187024-s137.pdf-100-RPS12
Genes (46): EIF4A3, APEX1, MAP4, EEF1G, NSF, CCT6A, CANX, ATP5F1C, PSMA1, MYH9, PSMA3, CTNNA1, FUS, ATP5F1A, TMPO, RPS19, MATR3, RPL5, RPL28, ACAA2, RPL27A, EEF1D, MSN, RPA1, HSPA9, CALR, S100A11, HSPA4, STIP1, HADHA, TAGLN2, RPL35, TKT, IQGAP1, RPS9, GARS1, CBX5, RPL12, RPS10, GTF2F1, H2BC3, HMGB2, RPL4, MDH2, SDHA, TALDO1

Column: jci-135-187024-s137.pdf-101-RPL29
Genes (46): TMSB4X, RPL7A, HSPE1, SUMO2, HNRNPM, TUFM, RPS20, ATP5PO, YARS1, EEFSEC, RANBP2, RPL34, RPL14, HMGA2, ADK, ACLY, NUP98, ACTR2, HINT1, ACADVL, RPS6, RAN, GATM, PPP1CA, EIF4A1, HNRNPK, S100A10, MECP2, RPL23A, DSTN, UBE2E1, RPS11, VCP, IDH2, RPS24, RPS16, HDGF, ABCE1, EIF5, SUCLG1, RPS3A, PCYT1A, HCFC1, CRIP2, SUB1, PPP1CB

Column: jci-135-187024-s137.pdf-102-RPS28
Genes (46): NNT, PLEC, DPYSL3, FKBP3, TP53BP1, RPL18A, TOP2B, DHX9, PDAP1, CBX3, LASP1, EEA1, PFKP, GTF2I, CUL3, NUMA1, RPS21, NOLC1, HDAC1, SPTBN1, EIF5A, RPL24, RPS27A, EIF4H, CAP1, PPIA, IK, EEF1A1, YWHAZ, RPL19, HNRNPU, COTL1, HDLBP, CHD4, SLC25A3, UBE2V1, TCOF1, SARNP, RPL31, PTGES3, PRDX1, HNRNPD, GSTO1, TRIM25, ILF3, CTTN

Column: jci-135-187024-s137.pdf-103-PCBP2
Genes (46): ARFGAP2, CYFIP1, KHSRP, PCNP, RBM17, ACSF3, CSRP2, KDM3B, PHB2, PDS5A, LPP, CIAPIN1, H2BC21, HIBCH, ABCF1, DDX46, PNKP, PSPC1, GATAD2A, ZNF592, DDX1, DDX17, H3C15, PRPF8, SAFB, BBX, SF3A1, NAP1L4, ARL6IP4, HNRNPAB, ARPIN, MAPRE1, MYO18A, HDGFL2, RIF1, CNN3, HSD17B10, CNN2, MCPH1, LRRC59, THOC2, HNRNPUL2, SERBP1, DPYSL2, PDLIM5, ZFPM2

Column: jci-135-187024-s137.pdf-104-CCT7
Genes (45): RRBP1, NCOR2, NDC80, STOML2, HDAC6, PRMT5, THYN1, CFDP1, TLN1, RALY, POTEF, CORO1C, TES, WBP11, CHMP4B, NSFL1C, SUCLA2, HMGN4, TMA7, CACYBP, H2BC14, PDLIM7, SAE1, NUCKS1, THRAP3, SEPTIN9, PSMD9, JPT1, UTP23, DBNL, SEPTIN11, RCC2, LARS1, LIMA1, NCKAP5, CDYL, NANS, THUMPD1, CLIC1, OLA1, PYM1, NOP58, DDX21, STK31, VAPA

Column: jci-135-187024-s137.pdf-105-ARPC1B
Genes (44): NEURL1, HBD, GSR, COL3A1, COL1A1, IDH1, CYB5R3, DRC4, ADH1C, ABCB7, ACTN4, PGRMC2, SNRNP200, EML2, APOA2, DNAJA2, HP, ADH1B, SRP72, ARPC5, APOA1, CP, ERLIN2, LAMA5, KNG1, AGR2, OXSR1, CTNND1, KDM4A, USO1, C3, HIP1R, MYO1D, DENR, SPINK1, PNP, SERPINA1, ALDH1A1, CA1, SSX5, SERPINA3, LDHA, LANCL1, F13A1

Column: jci-135-187024-s137.pdf-106-FGG
Genes (45): CELA3B, PRSS2, PLA2G1B, TF, DBI, RET, COL1A2, SRPRA, EPRS1, CTSD, AHSG, RPN1, LDHB, GSN, AMY2A, FN1, COL4A2, P4HB, GPI, REG1A, LTF, RPLP0, KRT18, ANXA6, CELA2A, HSP90AA1, DCN, GSTA1, THBS1, H1-0, CSTB, FUCA1, TUBB, ALDOC, CELA3A, CTSB, TXN, HPX, ATP1A1, HSPB1, H2BC11, SCHIP1, HSPA1B, APCS, ANXA4

Column: jci-135-187024-s137.pdf-107-PYGB
Genes (46): PPIB, PDIA4, GSPT1, SLC25A6, MIF, COL6A2, COL6A3, PRKCSH, TYMP, BGN, ADH5, ALAD, HSP90B1, CEL, RALA, OGN, TGM2, FBLN1, HCLS1, CPB1, UQCRB, PNLIP, AKR1B1, RPL17, COL6A1, NME1, ITIH1, CPA1, ANXA7, OSBP, DES, PRKAR2A, ELN, F5, LCP1, UBA1, LMNB1, CBR1, XRCC6, TPT1, RNH1, MT1G, COL11A1, MYL4, PGAM2, ACTN1

Column: jci-135-187024-s137.pdf-108-H2BC17
Genes (46): LUM, CPT2, AKT1, PML, CRABP2, RPL9, SSR2, GZMK, PDIA3, MYH11, TNC, CPA2, LAMA2, PRSS3, PEBP1, SERPINB1, CAPG, LSP1, SERPINF1, GRM5, RECQL, PPIF, MYH10, CAPZB, DLST, ALDH5A1, HNMT, FBN1, VARS1, PRDX2, THBS2, PRELP, NNMT, STT3A, SRI, SERPINH1, GLRX, MDH1, MARCKS, PGM1, ARL3, DEK, RPL22, STAT1, AARS1, EEF1B2

Column: jci-135-187024-s137.pdf-109-PGD
Genes (46): RAP1A, UBE2N, SKP1, TUBA1B, COPB1, RACK1, ADAR, PRKDC, MT1X, ACTG1, CLTC, HBB, ANK2, TUBB4B, RAC1, HBA1, PAFAH1B2, ZNF280A, COPA, RHOB, RPL23, RPS7, H2BC5, FABP5, ABAT, H4C1, LACTB, RHOA, ACTA1, RPS15, FBLN2, TPM4, TPI1, RPL32, EMP2, MYL6, CDC42, HSPG2, SNRPE, ATP2C1, SEC61A1, ARHGDIB, RAB1A, BCAT1, LGALS4, HSPA2

Column: jci-135-187024-s137.pdf-110-RPL6
Genes (46): RGN, TRAP1, SMN1, TKFC, MVP, ARHGAP44, DOCK1, IMMT, TPSAB1, KLC1, CHD9, NAE1, GOLGB1, DCTN2, TGFBI, ADIRF, AHNAK, PABPC4, CYP4F3, CFHR1, LMNB2, SPTAN1, SMC1A, RUNX1T1, CKAP4, PPA1, ZNF568, SYCN, POSTN, RPL18, PDIA2, RSU1, EIF4EBP1, FGL1, PDIA6, AIMP1, REG3A, MYLK, COL10A1, ASAH1, DYNC1H1, INF2, SNTB1, IFI16, CALD1, ATP2B3

Column: jci-135-187024-s137.pdf-111-PDCD4
Genes (44): AGGF1, ATG4A, PPP1R2B, CCNYL1, SUPV3L1, CTRB2, CHRDL2, DCPS, CAND1, CHMP1B, DHX38, CCDC178, SLF2, TWF2, DRC11, NCSTN, PRCC, HP1BP3, METTL25, WDR5B, SPOUT1, RAD50, PBXIP1, SWT1, MROH1, EFHB, AHNAK2, MAP1S, H1-10, SNX19, DNAH10, GIPC2, SND1, PPP1R13L, H3-7, UNC13C, RASSF6, JAKMIP3, H2BC18, OLFM4, TRPM1, TFG, ARL14, KTN1

Column: jci-135-187024-s137.pdf-112-ERP27
Genes (46): COL12A1, PPP1R16A, FAM120A, VPS13A, H2BC13, POLD4, H2AC14, DUS3L, SMURF1, H2BC15, DNAH2, LGMN, EML4, SEC62, HEBP1, MCEE, GBP5, TXNDC17, RAB17, TANC1, LXN, TMLHE, SPRR3, BKGD, RHOF, ADISSP, MUC5B, ZNF512B, PARK7, PNPO, CCDC77, TAAR2, GOLPH3L, ASPN, FARSB, SH3BGRL3, ATG3, OSTC, UNC45A, GORASP1, RAD21L1, UGGT1, BTF3L4, CDK5RAP2, COMMD4, RPL10L
